Source: Rummagene, which extracts columns of genes from supplementary tables. Genes are given as human symbols even where the study used another organism, and not in the table's order.

Genes (5): ATP5PF, F2, F3, F5, F7
Column: fpsyg-16-1543958.nxml-Table_3-Variable; fpsyg-16-1543958.nxml-Table_4-Variable

Paper: PMC12213870
